Paper: PMC10883839
Source: Rummagene, which extracts columns of genes from supplementary tables. Genes are given as human symbols even where the study used another organism, and not in the table's order.

Column: mmc6.xlsx-ECM_pathways_Control_DMSO-Proteins
Genes (10): COL1A1 COL6A3 FBLN1 FN1 LAMB1 LAMC1 LOXL3 SDC1 SERPINH1 TIMP2

Column: mmc6.xlsx-ECM_pathways_Control_DMSO-Unnamed_4
Genes (9): BMP1 COL5A2 COL6A3 ITGA5 ITGB1 LAMB1 LOX PCOLCE PLOD3

Column: mmc6.xlsx-ECM_pathways_Control_DMSO-Unnamed_5
Genes (11): COL1A2 COL5A2 COL6A1 COL6A3 COL7A1 EFEMP1 ITGB1 LAMB2 LOX PCOLCE SDC4

Column: mmc6.xlsx-ECM_pathways_Control_DMSO-Unnamed_6
Genes (10): COL1A1 COL5A1 COL5A2 COL6A1 COL7A1 EFEMP1 EFEMP2 LAMA4 PLOD2 TIMP1

Column: mmc6.xlsx-ECM_pathways_Control_DMSO-Unnamed_7
Genes (10): BMP1 COL5A2 COL6A1 COL6A2 EFEMP2 FBN2 ITGB1 LAMB2 PLOD1 TGFB1

Column: mmc6.xlsx-ECM_pathways_Control_DMSO-Unnamed_8
Genes (12): BSG COL12A1 COL1A2 COL6A1 COL7A1 FBN2 FN1 LAMA2 LAMB2 P4HB TGFB1 TGFB2

Column: mmc6.xlsx-ECM_pathways_Control_DMSO-Unnamed_9
Genes (12): COL11A1 COL5A1 COL6A2 COL7A1 DAG1 ITGAV ITGB1 LOXL1 MMP2 PCOLCE TGFB1 TGFB2

Column: mmc6.xlsx-ECM_pathways_Control_DMSO-Unnamed_10
Genes (13): COL12A1 COL1A1 COL5A1 COL6A2 ITGAV ITGB1 LAMA5 LOXL2 MMP3 PCOLCE2 TGFB1 TGFB2 TNC

Column: mmc6.xlsx-ECM_pathways_Control_DMSO-Unnamed_11
Genes (13): CD44 COL11A1 COL1A1 COL1A2 COL5A1 FBN1 FN1 ITGA3 ITGA5 LAMB2 MMP3 P4HA1 TGFB1

Column: mmc6.xlsx-ECM_pathways_Control_DMSO-Unnamed_12
Genes (12): COL11A1 COL15A1 COL1A1 COL5A1 COL5A2 CTSB FN1 ITGA3 ITGAV LTBP4 MMP2 SDC1

Column: mmc6.xlsx-ECM_pathways_Control_DMSO-Unnamed_13
Genes (13): ACTN1 COL1A2 COL5A1 COL6A1 CTSB FBN1 FN1 ITGA5 LAMC1 LOXL3 MMP3 NID2 TGFB3

Column: mmc6.xlsx-ECM_pathways_Control_DMSO-Unnamed_14
Genes (12): BSG COL1A2 CTSB CTSD CTSL HSPG2 ITGAV LOXL3 LTBP2 LUM P4HA2 SDC4

Column: mmc6.xlsx-ECM_pathways_Control_DMSO-Unnamed_15
Genes (11): ADAM9 AGRN COL1A1 COL5A1 COL7A1 DAG1 LAMA4 LTBP3 LTBP4 PLEC THBS1

Column: mmc6.xlsx-ECM_pathways_Control_DMSO-Unnamed_16
Genes (10): COL11A1 COL1A1 COL6A2 CTSB CTSK FBN1 FN1 LOXL3 MFAP2 MMP7

Column: mmc6.xlsx-ECM_pathways_Control_DMSO-Unnamed_17
Genes (9): COL12A1 COL15A1 CTSD CTSL LAMA2 LTBP2 SPARC TGFB3 TNC

Column: mmc6.xlsx-ECM_pathways_Control_DMSO-Unnamed_18
Genes (9): ADAM10 ADAM9 COL11A1 COL1A1 COL1A2 FN1 ITGB1 LTBP3 MFAP4

Column: mmc6.xlsx-ECM_pathways_Control_DMSO-Unnamed_19
Genes (9): CAST COL1A1 COL5A1 DCN ICAM5 LAMA5 MFAP2 MMP7 MMP9

Column: mmc6.xlsx-ECM_pathways_Control_DMSO-Unnamed_20
Genes (9): COL15A1 FN1 LAMC1 LOXL1 LUM MMP14 PPIB TGFB3 TKT

Column: mmc6.xlsx-ECM_pathways_Control_DMSO-Unnamed_21
Genes (8): BMP1 CAPN2 COL1A1 ITGAV LAMA4 LOXL2 MFAP4 MMP7

Column: mmc6.xlsx-ECM_pathways_Control_DMSO-Unnamed_22
Genes (8): AGRN COL15A1 COL1A2 CRTAP CTSK LOXL1 PLOD3 SERPINE1

Column: mmc6.xlsx-ECM_pathways_Control_DMSO-Unnamed_23
Genes (9): COL15A1 COL1A2 CTSL LAMA2 LOXL2 MMP9 PLOD2 THBS1 TNC

Column: mmc6.xlsx-ECM_pathways_Control_DMSO-Unnamed_24
Genes (8): ACTN1 ADAM15 BMP1 HSPG2 ITGB1 LOXL1 MMP9 PLOD1

Column: mmc6.xlsx-ECM_pathways_Control_DMSO-Unnamed_25
Genes (6): APP CAPNS1 COL1A2 LOXL2 P4HB THBS1

Column: mmc7.xlsx-Matrisome_Classi_GBM-Unnamed_1; mmc7.xlsx-UNIPROT-Annotated_Gene
Genes (163): ABI3BP ADAM10 ADAM12 ADAM15 ADAM17 ADAM9 ADAMTS1 ADAMTSL1 AGRN AGT ANGPTL2 ANGPTL4 ANXA1 ANXA2 ANXA4 ANXA5 ANXA6 BMP1 C1QL1 CCL2 CD109 CLEC11A CLEC3B COL11A1 COL12A1 COL15A1 COL1A1 COL1A2 COL5A1 COL5A2 COL6A1 COL6A2 COL6A3 COL7A1 CRELD1 CRELD2 CRIM1 CSF1 CSPG4 CST3 CSTB CTSA CTSB CTSD CTSF CTSK CTSL CTSS DCN ECM1 EDIL3 EFEMP1 EFEMP2 FAM20C FBLN1 FBLN7 FBN1 FBN2 FN1 FST FSTL1 GAS6 GDF15 GPC1 GPC6 GREM1 HAPLN3 HSPG2 HTRA1 IGFBP1 IGFBP3 IGFBP4 IGFBP6 IGFBP7 IL6 ITIH2 ITIH3 LAMA2 LAMA4 LAMA5 LAMB1 LAMB2 LAMC1 LGALS1 LGALS3 LMAN1 LOX LOXL1 LOXL2 LOXL3 LTBP1 LTBP2 LTBP3 LTBP4 LUM MATN2 MEGF8 MFAP2 MFAP4 MFGE8 MMP14 MMP2 MMP3 MMP7 MMP9 NDNF NID2 NTNG1 P4HA1 P4HA2 PAMR1 PAPPA PAPPA2 PCOLCE PCOLCE2 PDGFC PLAU PLOD1 PLOD2 PLOD3 PLXNB2 S100A10 S100A11 S100A13 S100A6 SDC1 SDC4 SEMA3B SEMA3C SEMA4B SEMA7A SERPINA1 SERPINA7 SERPINB1 SERPINB6 SERPINC1 SERPINE1 SERPINE2 SERPINF1 SERPINH1 SERPINI1 SLPI SMOC1 SPARC SPOCK1 SRGN SRPX SRPX2 SVEP1 TGFB1 TGFB2 TGFB3 TGFBI THBS1 THBS2 THBS3 TIMP1 TIMP2 TNC TNXB VCAN VEGFA VEGFC

Column: mmc7.xlsx-TSA_MATRISOME-Column1
Genes (913): AARS1 ABHD14B ABI3BP ACLY ACO1 ACO2 ACOT2 ACP1 ACP5 ACTB ACTBL2 ACTC1 ACTN1 ACTN4 ACTR1A ACTR2 ACTR3 ADA ADAM10 ADAM12 ADAM17 ADAM9 ADAMTS1 ADAMTSL1 ADH5 ADM ADSL ADSS2 AFP AGRN AHCY AHNAK AHNAK2 AHSA1 AHSG AIMP1 AK1 AK2 AKAP12 AKR1A1 AKR1B1 AKR1C1 AKR1C3 ALAD ALB ALCAM ALDH1A3 ALDH9A1 ALDOA ALDOC ALYREF AMPD2 ANG ANGPTL2 ANGPTL4 ANP32A ANP32B ANXA1 ANXA2 ANXA4 ANXA5 ANXA6 AP2A1 AP2B1 AP2M1 APEH APEX1 APLP1 APLP2 APOE APOH APP ARHGDIA ARPC1B ARPC2 ARPC4 ARPC5 ARPC5L ARSA ASPH ATIC ATOX1 ATP1A1 ATP1B3 ATP5F1B ATP6AP1 ATP6V1A ATP6V1E1 ATRN AXL B2M B3GNT9 B4GALT1 B4GALT4 B4GAT1 BANF1 BASP1 BCAT1 BIN1 BLMH BLVRA BLVRB BMP1 BOLA2 BSG BTD C1QL1 C1R C1RL C1S C2 C3 C4B_2 CA12 CA9 CACYBP CALB2 CALD1 CALM1 CALR CALU CAND1 CAP1 CAPG CAPN2 CAPNS1 CAPZA1 CAPZA2 CAPZB CARHSP1 CARS1 CARS2 CAST CBR1 CBX3 CCDC124 CCDC80 CCL2 CCN1 CCN2 CCN3 CCN5 CCS CCT2 CCT3 CCT4 CCT5 CCT6A CCT8 CD109 CD44 CD59 CD81 CDC37 CDH13 CDH2 CDV3 CEMIP CFB CFH CFI CFL1 CFL2 CHI3L1 CHI3L2 CHID1 CLEC11A CLEC3B CLIC1 CLIC4 CLSTN1 CLSTN3 CLTC CLU CMPK1 CNDP2 CNOT12 CNPY2 CNPY3 COL11A1 COL12A1 COL15A1 COL1A1 COL1A2 COL5A1 COL5A2 COL6A1 COL6A2 COL6A3 COL7A1 COLGALT1 CORO1B CORO1C COTL1 COX5B COX6B1 CPA4 CPE CPNE1 CPQ CRELD1 CRELD2 CRIM1 CRK CS CSE1L CSF1 CSPG4 CSRP1 CST3 CSTB CTH CTSA CTSB CTSD CTSF CTSK CTSL CTSS CTTN CUTA CYCS CYRIB CZIB DAG1 DBI DBNL DCBLD2 DCN DCTN2 DDAH2 DDB1 DDT DECR1 DES DLD DNAJB11 DNAJC3 DNASE2 DPP3 DPP7 DPY30 DPYSL2 DPYSL3 DSG2 DSTN DUSP3 DYNC1H1 DYNC1I2 ECH1 ECHS1 ECM1 EDIL3 EEF1A1 EEF1B2 EEF1D EEF1G EEF2 EFEMP1 EFEMP2 EFHD2 EFNB2 EHD1 EIF1 EIF2S1 EIF2S3 EIF3F EIF4A1 EIF4A2 EIF4B EIF4G1 EIF4H EIF5A EIF6 ELOC EML2 ENO1 ENO2 ENPP2 EPB41L2 ERAP1 ERAP2 ERH ERO1A ERP29 ERP44 ESD ESYT1 ETFB EXT1 EXT2 EXTL2 EZR FABP5 FAM20C FAM3C FASN FBLN1 FBLN7 FBN1 FBN2 FDPS FGFR1 FH FKBP10 FKBP1A FKBP2 FKBP3 FKBP4 FLNA FLNB FLNC FLRT2 FN1 FSCN1 FST FSTL1 FUBP1 FUS G6PD GAA GALM GALNS GALNT10 GALNT2 GALNT7 GANAB GAPDH GARS1 GART GAS6 GASK1B GATD3 GBA1 GBE1 GC GCNT1 GCSH GDF15 GDI1 GDI2 GGH GLA GLB1 GLG1 GLO1 GLOD4 GLRX GLUD1 GMFB GNAI2 GNG12 GNPDA1 GNPTG GNS GOLIM4 GOLM1 GON7 GOT1 GOT2 GPC1 GPC6 GPI GPNMB GREM1 GSN GSR GSS GSTO1 H1-3 H2AC15 H2BC18 H3C4 H4C16 H6PD HADH HAPLN3 HBA1 HBD HDGF HEBP1 HEXA HEXB HIBADH HINT1 HINT2 HK1 HLA-A HLA-B HLA-C HMGA1 HMGB1 HMGB2 HMGB3 HNRNPA1 HNRNPA2B1 HNRNPA3 HNRNPC HNRNPD HNRNPDL HNRNPH1 HNRNPK HPRT1 HSP90AA1 HSP90AB1 HSP90B1 HSPA13 HSPA1A HSPA4 HSPA5 HSPA8 HSPA9 HSPB1 HSPD1 HSPE1 HSPG2 HTRA1 HYOU1 ICAM1 ICAM5 ICOSLG IDH1 IDS IDUA IGDCC4 IGF2R IGFBP1 IGFBP3 IGFBP4 IGFBP6 IGFBP7 IGSF8 IL6 IL6ST ILF2 ILF3 IMPDH2 IPO5 IQGAP1 ISLR ITFG1 ITGA3 ITGA5 ITGAV ITGB1 ITGBL1 ITIH2 ITIH3 KCTD12 KHSRP KIRREL1 KPNB1 KRT1 KRT9 KTN1 KYNU LAMA2 LAMA4 LAMA5 LAMB1 LAMB2 LAMC1 LAMP1 LAP3 LASP1 LDHA LDHB LDLR LFNG LGALS1 LGALS3 LGALS3BP LGMN LHPP LMAN1 LMAN2 LOX LOXL1 LOXL2 LOXL3 LRP1 LRP11 LRRC15 LTBP1 LTBP2 LTBP3 LTBP4 LTF LUM LZTFL1 MAN1A1 MAN1B1 MAN2A1 MAN2B2 MANBA MANF MAP1A MAP1B MAP4 MAPK1 MAPRE1 MARCKS MATN2 MATR3 MDH1 MDH2 MEGF8 MESD MET METRNL MFAP2 MFAP4 MFGE8 MGAT5 MIF MINPP1 MIX23 MMP14 MMP2 MMP3 MRC2 MSN MT1E MT2A MTPN MVP MYDGF MYG1 MYH9 MYL12B MYL6 NACA NAGLU NAMPT NAP1L1 NAP1L4 NAPA NARS1 NASP NAXE NCAM2 NDNF NDRG1 NECTIN2 NEDD8 NENF NEO1 NEU1 NFASC NIBAN1 NIBAN2 NID2 NIF3L1 NME1-NME2 NOL3 NOTCH2 NOTCH3 NPC2 NPEPPS NPM1 NPTXR NQO1 NRCAM NRP1 NRP2 NT5E NTNG1 NUCB1 NUCB2 NUCKS1 NUCLEOLIN NUDC NUDT5 NUTF2 OAF OLA1 OLFML2A OLFML2B OLFML3 OSCAR OSTF1 OTUB1 OXCT1 P4HA1 P4HA2 P4HB PA2G4 PABPC1 PAICS PAMR1 PAPPA PAPPA2 PARK7 PCBP1 PCBP2 PCDH7 PCDH9 PCDHGC3 PCMT1 PCOLCE PCOLCE2 PCSK1 PDAP1 PDCD1LG2 PDCD5 PDCD6IP PDGFC PDGFRA PDGFRB PDIA3 PDIA4 PDIA6 PDLIM1 PDLIM5 PDXK PDXP PEA15 PEBP1 PEPD PFAS PFDN1 PFDN2 PFDN5 PFDN6 PFN1 PGAM1 PGD PGK1 PGLS PGM1 PGM3 PGRMC1 PHGDH PHPT1 PKM PLA2G15 PLAU PLAUR PLBD2 PLD3 PLEC PLIN3 PLOD1 PLOD2 PLOD3 PLS3 PLTP PLXNB2 PNP POFUT1 POGLUT3 PPA1 PPA2 PPIB PPIC PPIL3 PPP1R12A PPP1R14B PPP2R1A PPP5C PPT1 PRDX1 PRDX2 PRDX3 PRDX4 PRDX5 PRDX6 PREP PRKAR2A PRKCSH PRNP PROCR PROS1 PRSS23 PSAT1 PSMA1 PSMA2 PSMA3 PSMA4 PSMA5 PSMA6 PSMA7 PSMB1 PSMB2 PSMB3 PSMB4 PSMB5 PSMB6 PSMC6 PSMD2 PSME1 PSME2 PSPH PTBP1 PTGDS PTGFRN PTGR1 PTK7 PTMA PTPRD PTPRG PTPRK PTPRS PTX3 PVR QPCT QSOX1 RAB14 RAB5C RAB7A RAC1 RACK1 RAD23B RAN RANBP1 RAP1B RARRES1 RBM3 RBMX RCN1 RCN3 RHOA RNASE4 RNASET2 RNH1 RNPEP RO60 ROBO1 RPE RPL12 RPLP2 RPS12 RPS21 RPS27A RPS28 RPSA RRBP1 RSU1 RTCB RTN4 RTRAF S100A10 S100A11 S100A13 S100A6 SAFB SARS1 SBSN SCG2 SCRN1 SDC1 SDCBP SDF4 SEC31A SELENOM SEMA3B SEMA3C SEMA4B SEMA7A SEPTIN2 SEPTIN7 SERBP1 SERPINA1 SERPINA7 SERPINB1 SERPINB6 SERPINC1 SERPINE1 SERPINE2 SERPINF1 SERPINH1 SERPINI1 SET SEZ6L2 SF1 SF3B2 SFPQ SH3BGRL SH3BGRL3 SHISA5 SIRPA SLC1A5 SLC2A1 SLC38A10 SLC39A14 SLC3A2 SLC44A1 SLPI SMOC1 SMS SND1 SOD2 SOD3 SPARC SPOCK1 SPTAN1 SPTBN1 SRGN SRM SRPX SRPX2 SSBP1 SSC5D ST13 STC1 STC2 STIP1 STMN1 STOM STX7 SUCLG2 SUMF1 SUMF2 SVEP1 SYNCRIP TAGLN2 TALDO1 TARS1 TBCA TBCB TCEA1 TCP1 TFPI TFPI2 TFRC TGFB1 TGFB2 TGFB3 TGFBI THBS1 THBS2 THBS3 TIMM10 TIMM8A TIMP1 TIMP2 TKT TLN1 TMEM132A TMOD3 TMSB10 TMSB4X TNC TNFRSF12A TNXB TPD52L2 TPI1 TPM1 TPM3 TPM4 TPP1 TPP2 TPT1 TSN TSNAX TUBA1C TUBA4A TUBB TUBB3 TUBB4B TUBB6 TWF2 TWSG1 TXN TXNDC12 TXNDC17 TXNDC5 TXNL1 TXNRD1 UAP1 UBA1 UBE2D3 UBE2L3 UBE2M UBE2N UBE2V1 UBE2V2 UBQLN1 UCHL1 UFM1 UGGT1 UGP2 ULBP2 UROD USP14 USP5 VAPA VASN VASP VAT1 VAT1L VBP1 VCAN VCL VCP VEGFA VEGFC VGF VIM VLDLR WARS1 WDR1 XRCC5 XRCC6 XYLT1 YARS1 YBX1 YWHAE YWHAG YWHAH YWHAQ YWHAZ ZYX

Column: mmc7.xlsx-VENN_MATRISOMA-Unnamed_3
Genes (6): ADAM15 AGT MMP7 MMP9 SDC4 TIMP2

Column: mmc7.xlsx-VENN_MATRISOMA-Unnamed_6
Genes (21): ADAM12 ADAM17 C1QL1 CRELD1 CRIM1 CTSS FAM20C FBLN7 GAS6 HAPLN3 ITIH3 LMAN1 LTBP1 NTNG1 PAPPA2 S100A13 SEMA3B SERPINA7 SERPINB1 SERPINC1 TNXB

Column: mmc9.xlsx-C_Tumor_Types-Gene_Name
Genes (13): ABI3BP ADAM10 ADAM15 CRELD1 DCN EFEMP2 LTBP1 LTBP2 MMP7 MMP9 PAPPA2 SERPINA7 SERPINH1

Column: mmc9.xlsx-E_Functional_Impact-Protein_name
Genes (14): ABI3BP ADAM10 ADAM15 CRELD1 DCN EFEMP2 HAPLN3 LTBP1 LTBP2 MMP7 MMP9 PAPPA2 SERPINA7 SERPINH1

Column: mmc10.xlsx-ANGIOMATRIX_PTNAS-GENE_NAME
Genes (57): ADAM9 AIMP1 ANXA1 ANXA2 APOH CALD1 CCL2 CCN1 CCN2 CCN3 CLIC4 COL4A5 CRIM1 CSPG4 DAG1 DCN ECM1 EFNB2 ENPP2 EPHA4 ERAP1 FLNA FN1 FSTL1 GPNMB GREM1 HGS HSPB1 HTRA1 IL6 LOXL2 MET MFGE8 MMP14 MMP2 MYDGF MYH9 NDNF NEO1 NRCAM NRP1 NRP2 PDGFC PGK1 PTK7 RHOA ROBO1 RTN4 SCG2 SERPINE1 SERPINF1 SRPX2 TGFB1 TGFB2 THBS2 VEGFA VEGFC
